Paper: PMC4065264 (part 2 of 4)
Source: Rummagene, which extracts columns of genes from supplementary tables. Genes are given as human symbols even where the study used another organism, and not in the table's order.

Column: supp_g3.113.009936_TableS5.xls-Down-regulated_genes_MIM-Ensemble_human_ID
Caption: Supporting Information
Genes (1506): FMO5, ZNF484, DNAL1, NENF, P2RX7, DARS2, MCUR1, CALD1, TRIP13, TWSG1, GRSF1, GTPBP8, ESD, NDST1, PDE9A, ERI3, BCAT1, TBCEL, PRXL2A, HSPB6, AIFM2, RAD50, IFT38, NAXE, KNTC1, IDS, MOSPD1, PITHD1, MOGAT1, ZNF48, PLCG1, CDC42BPA, NME4, SHPK, LRRC71, NDUFS1, FKTN, RALBP1, RIMKLA, BLNK, HDAC6, ZC3H6, MRPL48, STK36, GPD1L, ZC2HC1A, CLCN4, B4GAT1, PKIG, ATP5PF, ANKRD29, IFT74, DIS3L, NCAPD3, TINAGL1, BBS2, OXSM, GLP1R, DENND4C, PRDX1, ETAA1, KANK1, ZNF575, H1-10, MRAS, PLIN2, MCM10, RAD18, KIF18B, WSCD2, ARHGEF26, FABP4, GGCX, TRIM47, GPR180, STX10, CAMK1, ZNF775, XRCC5, FLAD1, ARMC2, MYO1E, ARL6IP5, KATNB1, GET1, FGFRL1, OSBPL7, IFTAP, DIAPH3, PYROXD2, CHD5, AGPAT2, FTCDNL1, PDLIM5, STARD7, CIB1, SLC27A5, CERS1, FABP5, MCCC1, TCAIM, LTA4H, RAB42, ASPA, CD84, DROSHA, QPCTL, CDCA8, OXCT1, TRPV2, CTTN, HOXB4, SNCB, IVD, HACD3, MTURN, TICRR, NT5DC3, HCN2, FAM234B, LRR1, DRC4, TBC1D16, CHPF, SAT2, SFT2D2, MAP3K21, ACAD11, POLE, ATP5IF1, NEK1, TUBA1B, SLC1A3, GTF2IRD1, CCNE1, LIN9, GTSE1, PPP1R16A, GEM, AP1S1, NCEH1, ELF3, CPA3, SYNGAP1, PPDPF, IQGAP3, NT5M, NDUFV1, PIGS, ZNF358, ACSS3, CENPT, PRCP, CARS2, FGD1, DNASE2, IL12RB2, MARCHF2, SAAL1, HMMR, IFT140, SLC38A12, ACP5, NRTN, DNAH9, ZMPSTE24, TSLIG3A, B3GLCT, ZNF502, LACTB2, ETFRF1, ABI3, CPT1B, PEAR1, TRPM2, NEK3, MCM6, PRC1, TMX3, ETFA, TSPOAP1, SBF2, AFMID, ABCC5, RAB38, HGF, GSTK1, NLRX1, KRT79, SMC4, SLC26A1, DIP2A, SLC7A8, CEP55, IFT22, MSR1, ACHE, UNC13B, NDUFA10, LRBA, MCRIP2, ASPH, TMEM144, APP, BTBD10, UBXN11, MGME1, PCTP, TRIM2, CDC42EP1, HOXB3, ABHD15, WNK2, MORN2, ANGPTL4, POC1B, KIF18A, FUCA2, IFT43, RFC2, VAMP3, NCDN, TMLHE, RUNX2, EXO5, ARSK, JAM3, WDR54, CRYAB, NANS, PPP1R13L, PSMD5, FCRL1, MAGEF1, SMC2, PMM1, VWA1, NDRG3, TCTN2, SKAP1, RALGAPA1, KIAA0586, LYPD5, DZIP3, HHLA2, ITGA6, ZNF404, PPIL3, ADM, TMEM109, ARMC9, CENPX, CDT1, ALDH6A1, GMPS, GATM, DYNLT3, EPS8, CCL24, QDPR, HS1BP3, DSN1, GSTO1, GLT8D1, MMUT, NMRAL1, RND2, RNF130, MYH14, FMNL2, TRIM45, KIF3C, ORMDL2, SPTBN4, POLA1, GOLGB1, NDUFA5, CCNB2, ITGB5, POMGNT1, CHEK1, FANCA, LPAR2, NQO1, ICA1, GCDH, BKGD, IRX5, TTC8, GOLPH3L, TTC9, PDHB, ATG4C, LRP3, TANC1, PPP1R21, FUT8, TCTA, NOXA1, ECH1, ALG9, FAM219A, SMPD3, ZNF696, DFFA, KRT7, TC2N, DLD, NNT, ATG4A, CYB5D2, MTHFD1, CALCOCO1, NUCKS1, RUSC2, THBD, DDIAS, KDELR1, POLD2, PBX4, MCTS1, SYCE2, MRPL3, ZNF512, PACRGL, ZGRF1, ASPM, C6orf141, ARFIP2, DCTN5, C1QB, ETHE1, CTSK, XYLT2, BICDL1, PPARA, NAAA, MTMR1, ALDH7A1, RHOBTB3, P4HA2, NKAP, ACTR1B, PM20D1, BRCA2, CLSPN, PPARG, ACYP2, BBS12, ABCB6, ELOF1, RABAC1, LTBP2, PARK7, PRXL2B, TGDS, PYURF, FANCD2, EHHADH, BAIAP2, LAMA3, ZNF829, TMCC3, GARIN1A, NIPSNAP3A, SERPINH1, SPTBN2, MDH1, CAT, SVBP, FCGRT, COQ5, BLVRB, KIF20A, FILIP1L, KIF22, MSRB2, F2RL2, KLHL9, SLC39A11, TMEM201, SLC38A6, CDIN1, GOLM2, C1QA, PHPT1, ZNF652, TLCD3B, GMNN, HIRIP3, IMMP2L, SMIM1, NLGN2, VGLL4, ALDH5A1, GALT, TUBAL3, CLDN4, BET1, KIF11, PDGFB, RGN, PLCD1, PKP3, TMEM14A, COQ3, AKT3, CEP15, SOX4, FOCAD, SLC45A3, ZNF32, AIFM1, SGO1, ZBED5, TGFBR3, TBCK, UBE2C, PLD2, LBH, SACK1H, CLASP1, XRCC1, ACTR6, PGAP6, ZFHX2, WWTR1, SLC67A1, PLA2G12A, LANCL1, GARIN1B, MYO6, MYCBPAP, NKG7, PTOV1, ZNF770, RAD51B, MCM5, PACC1, LYRM7, PHOSPHO1, PPBP, THRA, FAH, LIMA1, STMN1, GDAP1, HACL1, ZFP1, TMEM215, SSR3, CENPL, NT5DC2, SNAPIN, MDH2, FOXO1, LGALSL, KIF14, ATP8B1, SLC2A4RG, NSUN6, MAGED2, CCNG1, GALM, SLC22A23, SFXN3, PIGQ, CTSO, STAR, MEIS1, GSTA4, TMED3, RALGPS1, SMARCA1, BUB1B, SLC25A13, GCSH, GPR157, CRYZ, ERI2, TUBB2B, REPS2, INVS, PRADC1, TUT4, SHMT2, HDDC3, NECAB3, HADH, LYPD3, TJP3, SLC2A8, MPC2, CEP97, FKBP7, CFAP53, SMYD4, FZD5, PLD3, PCYOX1, GGACT, TNPO1, HSD17B4, ACCS, FIGNL1, YBEY, RAB30, MRPL10, CMPK1, MRPL51, WWOX, GFRA2, CDC25A, CDC25C, DCLRE1A, TTC21B, SESN3, HAT1, HMGB2, ECHS1, SCAMP5, FKBP9, MRPL19, TUBGCP4, DTX4, STXBP6, PERM1, CDK5, ZBTB38, CNOT12, PLEKHA6, CHTF18, PPM1K, ACP6, HNMT, NUDT19, HSDL2, CAPN5, CD5L, GDE1, ZNF555, PTER, IDE, SETD4, RINT1, CDK2AP1, BCL2L14, CBLB, UQCC3, RRAS2, IPO11, SPATA20, NHSL3, FANCI, GPR137, FKBP3, PEBP1, RTN4IP1, TCEAL8, EMC9, RRM2, TPD52, RTL5, EEF1A2, WBP1, NXN, AGPAT5, POGLUT2, ACSS2, ASF1B, SPAST, GCLM, TP53I3, SLC25A2, ELMOD2, BOLA3, ZNF3, SRD5A1, PRKCA, TAF7, TM7SF3, DNAJC12, GINS1, RANBP6, DBT, TSPAN4, PHC1, DLGAP5, NUDT22, CPPED1, COL8A2, ZNF568, LSM3, SAXO6, FABP3, DDAH2, ZDHHC1, RNPEP, ECHDC2, LRRN4CL, DNAJC10, ZNF786, CAVIN1, ZNF664, TCP11L1, MYO1B, MYEF2, TBCCD1, CCNF, VASN, LRRC66, C5orf22, LIG1, WDR19, MPO, EBF4, CLDN3, TMTC1, LRRC28, PSD3, TUFM, CDC14B, CDK1, WDHD1, PCCA, OGG1, WFIKKN1, ZFP62, KIF27, STAP1, AFG2B, CCDC50, COL5A1, PIGK, HEXA, SLF1, CRYBB1, LAMA5, MAPRE3, SGCB, TMEM209, SHF, ATP6V0D2, TRAPPC1, DDR1, IRS1, CISD1, TEX35, SORD, BBLN, VWA8, CASKIN2, LNX2, CYP27A1, SFXN5, LDLRAP1, SEPTIN1, MTX3, PTPN21, DDHD2, PIR, AGO1, TUBB2A, LYPLAL1, INTS11, KPNA2, SH3RF3, AGA, ARL6, RBMS2, PCYOX1L, FAM185A, N4BP2, PGD, PLPP3, PALB2, IDH1, FAAP100, ST3GAL5, SEC31B, RALGPS2, NDUFB6, MBD4, ZC3H7B, ZNF529, CYB5A, ZNF10, FAN1, GORASP1, TROAP, TMEM134, CYP20A1, ADAMTSL5, CYB5R3, C1QTNF1, PHGDH, SUV39H1, CKAP2, IFT122, PTPRF, SIL1, VKORC1L1, NADK2, DNAJB4, ABCD3, ZNF25, MBIP, SHCBP1, ZBTB4, FUCA1, PON2, DBP, CLYBL, COPZ2, HIBADH, HADHB, EFCAB7, SLC25A20, DNAJC15, NDUFA8, CENPU, COQ4, LGMN, TBC1D19, PAICS, MCCC2, PDE1B, DUSP7, FBXL2, H1-0, TMEM37, ACSF2, SH3TC2, AHI1, DECR1, ZNF362, PGPEP1, ZFYVE19, UQCRC2, SESN1, DPCD, TIPRL, WRN, PFAS, FAIM, EDN1, ADD3, MND1, PPA2, DCTPP1, ARRDC3, BBS5, TP53I13, SLC25A35, NDUFS5, ECI2, UBASH3B, PCBD1, ZNF248, MYO1D, MEA1, TMEM9, MRPL39, DRC11, GPR34, GNB5, MCM2, LNP1, KIF15, MBNL2, UBE2T, PIK3R2, CH25H, MMP9, MRPL2, FH, CHST10, TTC7B, TREM2, NUDT13, TNFSF18, BOLA1, QNG1, SPEM1, CCN2, STAB1, SNTA1, SPOCK2, GSTCD, RNASEH2C, TARBP1, MMD, IL36A, DTYMK, TSPAN12, TPX2, SMOX, TUBG2, ADSS1, MLYCD, MVB12A, CGREF1, CKS1B, IP6K3, FDX1, SCOC, EBP, RBL1, ACP1, DSTN, SEC24D, SUMF2, SCCPDH, PLEKHN1, TCF19, TPK1, CHPT1, VSIG4, DLG5, HELLS, RAD54L, FADS6, ST14, APOE, JCHAIN, SPP1, SPICE1, RPAP1, TARBP2, TYMS, COMMD4, KLHDC1, NEU3, ATRAID, TUBG1, NDRG2, GDPD5, CENPF, KIAA1614, ODAD3, ARHGEF16, FKBP14, CD109, DAB2, PLS3, ZNF461, SLC43A3, LATS1, TMTC3, COX15, MORN4, PECR, CCDC149, PFN2, CRCP, HPF1, SRGAP1, TUBB6, DNM1, FBXL8, MSRA, PDLIM4, CKS2, ARHGAP24, L2HGDH, SCARB2, PAPPA, ZNF567, PARP1, FLYWCH1, ACADVL, DBN1, RASSF8, SDC1, KNSTRN, BIRC5, HIPK2, SLC35A1, NIPSNAP2, NUCB2, CYP2U1, COQ10A, SEMA3A, ACAT1, CXADR, SLC17A5, XPOT, TMEM8B, UAP1L1, SLC6A12, ADTRP, EVPL, PDK2, GSTP1, CIZ1, C18orf54, LHPP, POLR2G, KCNC1, TXNRD3, ZNHIT1, GALE, HAUS6, TMEM51, CCDC14, MTMR11, HACL2, CD36, CENPQ, PPP1R3C, ARHGAP19, INTS7, HLTF, ZDHHC15, REXO2, CIP2A, MIS18BP1, FIG4, PCCB, NIPA1, CEP44, ST8SIA5, TBCD, ALOX5, CDCA4, PLXDC1, SLC31A1, ECHDC3, SGCA, ECI1, GPC1, CTPS1, DECR2, RACGAP1, PLEKHA8, LEPROT, SPNS2, RBFOX2, S100A2, CARNS1, AFDN, METTL5, H2BC21, B4GALT2, MEGF8, TNFRSF21, SCN8A, ATOX1, RAD51, FSD1L, RFWD3, CLU, TTLL4, HOGA1, ARL3, PSMB5, UBE2D4, VEGFB, RANGRF, PRIM1, ZNF219, HDAC9, SLC33A2, CIT, DYNC2I2, MAN2C1, ZNF789, PGM2L1, SPG21, STMP1, RAB3IL1, ABHD4, MTHFSD, CENPO, TMEM147, ETFDH, LIAS, ATP5MC1, PNPLA2, LYRM2, SIRT5, AURKA, ETV1, PRDX2, CCDC152, FN3KRP, SLC40A1, NR2F6, NYNRIN, KCNN4, ATXN10, SRBD1, FAM120C, NEDD1, UACA, SPECC1L, CDC23, SPMAP2, LAMC1, THYN1, CDC42BPB, FRA10AC1, PRKAR2B, PTPRK, TFAP4, CADM1, ATAD5, RSPO1, RBM11, DNAAF5, UBQLN4, RABGGTA, SNTB1, CLSTN1, ECT2, ALG8, SERGEF, MMP19, CHST14, MICAL3, NUF2, MAGED1, BCKDHB, TCTN1, LDAH, MIGA1, MINK1, CRTAP, FANCC, PTDSS1, HTATIP2, LPAR5, PABPC4, GAS6, ZNF23, LZTFL1, DCLRE1B, P2RX3, MANSC1, RNF128, IFT172, ASGR2, ACAD9, PGM1, CCDC28A, RILPL1, GTPBP10, PDE7B, CEP250, SEPTIN10, HSF2BP, RPA1, TMEM132B, XYLB, TUSC1, DENND1B, APEH, NCAPG, MCOLN1, NUBPL, MRPL11, OSBPL1A, SYNGR1, RFC3, CCHCR1, ZBED8, ALKBH7, MYL9, STX12, THBS2, PASK, METTL15, SPA17, CCNB3, COMMD10, OMA1, C17orf75, ACBD7, PTPN4, NASP, CSE1L, DGKH, TUBB4A, RNASEH2A, TONSL, SPATS2L, TK1, GPX7, ADGRF5, RCN1, MAN1C1, PREPL, MMS22L, ADH5, CAPS, WFS1, AURKB, LGALS3, PLOD2, CKAP5, METTL17, PPP1R26, KPNA5, TSPAN11, GPT, LRSAM1, COXFA4L2, FAM174A, MRPL22, SNX7, NACAD, FASTKD2, PDK4, LXN, IDUA, SLC50A1, MMP14, R3HCC1, ACP4, MYO1G, PWP1, ABLIM3, PARD6G, B9D1, ALS2, POC1A, GCC2, RSU1, MPI, ANKRD50, ACAD10, PLCB4, DUSP19, MTA3, GLE1, HCRTR1, ANK3, NTN4, ZNF420, MTUS1, PLPP1, POGLUT3, SMC1A, STON2, ZNF532, GSR, USP14, LINS1, CD68, TCAF1, IFT46, EDNRB, NCKIPSD, MTR, DPY30, GPNMB, MIMS2, PCP4L1, RRM1, DCTD, AK8, NIPSNAP1, NUP35, TSPYL2, RFC4, TUBB3, CTSV, SPDL1, CEP164, GCNT1, SLC9A9, LPIN3, DOLPP1, GGH, CHCHD10, ANKRD66, HJURP, SRL, RTRAF, GUSB, PLIN3, NDC80, POGLUT1, CREG1, C1QC, GUF1, VWA5A, NUMBL, PLGRKT, ALG14, POLE2, NCAPG2, TUBB, RORA, BLVRA, STRIP2, RGS12, MSH6, PPEF1, TRAF5, SLC25A30, GALK2, ACBD4, FAM229B, AAAS, WWP1, ACADM, CPT2, CENPE, GPAM, KLRF2, MINPP1, KIF2C, ALAD, CNPY4, LIPA, KDELR3, CETN3, GRHL3, RNF170, CCNB1, TMEM106C, RARRES1, DNAJC18, PMP22, AUTS2, PRR12, ZNF674, LPCAT3, C12orf57, ABCG2, SPIC, LMAN2L, IDH3B, FBXL6, HMBS, DCXR, POLQ, HCFC1R1, ODF2L, FBXW4, ASAP2, EEPD1, PSMG4, ECHDC1, SLC48A1, CCDC88A, PCLAF, TMEM161A, SHISA4, ZNF311, LGALS1, HTRA1, PPP3CC, EBPL, ATAD2, ANLN, GOT2, ZNF689, RASGRP1, ENPP1, ZMYM3, HYKK, IMPDH2, HPS3, VOPP1, ADAM28, B4GALT6, RNF214, ITGA2, CEP41, PARVB, RECQL5, FERMT1, ESRP2, WDSUB1, SPR, ACADS, GNS, TENT5B, IFT57, FECH, BCAM, TNFRSF11A, SCIN, CDR2L, UNG, NPL, CARMIL1, MGST3, BGN, ATP5PO, MCM3, RASGRP3, TMEM26, TCHP, DUSP15, GEN1, FAM162A, FAM234A, KIF1B, EPM2A, REXO5, CREB3L3, PRDX3, ARFIP1, TST, TTC39A, IGF1, SUCLG1, BRCA1, DMD, VAT1, MKS1, PLK4, CLBA1, DYNC2I1, AAK1, BRIP1, MAP2, LMCD1, RUFY2, USHBP1, TMED4, MCFD2, SLC29A1, PKP4, VMA21, CYP2R1, PLA2G15, GNG2, RTN4, TTF2, LAMB2, CDH23, MAGEH1, AADAT, ULK2, GMDS, HADHA, TACR2, VPS45, PHF14, PARP2, SCMH1, GFM1, BDH2, IMPA2, CENPH, MRPS23, ZMAT3, RGS20, CLDN12, MPHOSPH9, EPS8L2, REX1BD, TDP1, XPNPEP2, ZNF527, CXorf38, EIF5A2, ACOT13, PACS1, CALML4, WNK4, AK1, RPGRIP1L, BRINP1, ZNF398, NUDT14, PTK7, FAM171A2, ACAD8, MPPE1, CDC20, FPGT, DICER1, INSR, UNC119, SDHB, TUBA1A, AGBL5, CIAO1, SLX4IP, THRB, TMEM25, MRPL18, COQ8A, TMEM205, PCDHGC3, EDEM2, OXT, BSCL2, EFCAB11, NSD2, SLC25A4, MSH2, CACNA1F, PPL, NDUFS2, TRIM59, ZMYM4, SRP14, SRM, USP54, CDKN2C, DHX40, METTL8, LRRC20, RASL10A, SMARCAD1, PLA2R1, MELK, RBBP9, ALDH3A2, L3HYPDH, FADS3, USP46, ARHGAP39, EPHX3, NDUFAF2, MRPL9, FAM161A, DHX57, CCDC18, AMACR, NUP43, MPND, SLC41A3, TREML1, SLC38A9, SORBS3, DOCK6, SEPTIN8, HINT2, ACADSB, CROT, CCNA2, TMEM62, MKI67, STN1, LIMS2, SPC25, ALDOC, NDUFAF1, ZNF367, KIAA0319L, CCDC34, TMPO, IMMP1L, CBX2, KIFC1, OCIAD2, LAT, HACD4, FAABTP, CFAP36, MTRES1, ITPR3, IL17B, TSEN15, RPA3, FRS3, ERCC6L, TMEM106B, TTBK2, KIFAP3, VPS28, RAPGEF3, DSC2, MBNL3, MAPKBP1, MGST2, CDC25B, B3GALNT2, TBCB, GDF1, PTGR3, NDC1, ALS2CL, ICE2, AKAP6, MBLAC1, NFU1, METTL18, TOP2A, ATG10, STARD6, ZDHHC6, PPP2R5D, CRAT, TTYH1, DBF4B, ZSCAN16, MIF, PRXL2C, TM4SF1, CENPI, C1QL1, RNASE1, SPTBN1, LRRC40, NUDT12, P4HTM, PDE4DIP, CPM

Column: supp_g3.113.009936_TableS5.xls-Down-regulated_genes_MIM-Gene_ID
Caption: Supporting Information
Genes (1560): ZDHHC6, BAIAP2, ADGRF5, FERMT1, ARHGEF26, TOP2A, CENPT, IFT122, MORN2, SLC7A8, ZNF786, CDT1, RNASE1, ZNF280B, EDNRB, CAT, DPY30, RALGPS2, TWSG1, TTYH1, ZKSCAN8, C1QL1, FADS3, HEXA, TTF2, R3HCC1, RBM11, ODAD3, BOLA1, EXO5, PTDSS1, SLC39A11, SMC1A, MRPL22, MPC2, CROT, CPT2, UBE2D4, DPCD, ZNF398, LNX2, ZNF219, SLC48A1, PLEKHA8, UBE2C, HTATIP2, JCHAIN, PRDX2, MT1A, TBCCD1, CCNF, MYO1B, CCN2, CEP250, KLHL23, WWOX, CDKN2C, PABPC4, PCTP, MMP14, NUCKS1, SCCPDH, LRBA, NEDD1, KCNN4, MEGF8, MCCC2, RFC2, TMEM37, MTX3, SLC6A12, FTL, KIF14, CNPY2, EPS8, ATP5PF, THRB, CLASP1, ALDH3A2, CACNA1F, CIP2A, ARMC9, B3GALNT2, ZNF529, IFT43, CCNB2, GARIN1B, GALM, SHF, NUDT12, ZNF696, MRPL9, TMEM132B, STX10, MGST2, POMGNT1, EVPL, DIAPH3, COQ4, IMPA2, NDUFAF2, CLYBL, RALGPS1, PLCD1, FSD1L, CADM1, NUDT19, CENPQ, SMPD3, SLC9A9, LMCD1, RNPEP, FABP3, BEX2, CTTN, PTPN21, SIL1, NXN, TMEM8B, TTC7B, TCF19, MBLAC1, MSH6, STXBP6, PDGFB, POC1B, PKIG, ATRAID, NCAPD3, METTL18, CARMIL1, ITPR3, BET1, RPAP1, TCP11L1, SLC25A13, DENND4C, MPI, FANCC, TYMS, CEP44, WFIKKN1, TBCB, PGAP6, FANCI, MSR1, OXSM, NQO1, POGLUT1, NT5M, RECQL5, TBCD, COQ8A, NDUFA11, LATS1, ZNF664, SFXN5, ZNF575, ADAM28, TUBA1B, PM20D1, SLC38A9, ZNF345, MMP19, ICA1, NRTN, MRPL11, PDLIM4, FOLR1, GEM, DUSP7, FAM174A, TCHP, PMP22, ACAD11, USP54, DNAJC15, FAM185A, PPP1R26, PLS3, ATAD5, FIG4, ALOX5, RAD51B, TNFRSF11A, SCOC, OXCT1, CD5L, CPA3, SLC25A4, GPD1L, NUMBL, RBMS2, NAAA, MTMR11, SRP14, OSBPL7, SKA2, PHOSPHO1, SPDL1, PLEKHN1, ETV1, DGKH, RHOBTB2, DNAJC18, BCAM, PRXL2C, UQCRC2, IFT38, WBP1, ASF1B, HAT1, GCSH, AANAT, ZNF48, SPTBN2, ABCB6, GDE1, ABLIM3, TBC1D19, KDELR1, UBASH3B, LYRM7, BGN, TPX2, MSRA, PNPLA2, ZNF555, PLOD2, LRRC66, HSPB6, MCM3, NT5DC2, CLSTN1, TM4SF1, FAM234B, PFAS, AIFM2, GRHL3, RBFOX2, CXADR, ZNF775, TTC21B, KIFC1, LTBP2, IMMP1L, TUBB3, HGF, CYP2U1, PARP1, MAGED1, CAPS, DCLRE1B, PTPRF, INTS7, NDUFAF1, EBP, LAMA5, PDLIM5, SPAG5, SLC25A15, NDUFA7, CCL24, ALKBH7, KIAA0586, ZNF3, KCNC1, RBL1, TST, CASKIN2, EFCAB7, PACRGL, HIBADH, TRPM2, TINAGL1, GLT8D1, ANLN, PPEF1, PPARG, DYNLT3, SEMA3A, DYNC2I2, MAD2L1, SDC1, GPR137, VASN, TSPAN11, ZSCAN26, SACK1H, RILPL1, MELK, ACBD4, EIF5A2, NMRAL1, SLC25A35, DNAJC10, FASTKD2, SERPINH1, HOGA1, CHPF, XYLT2, KANK1, NDC80, MST1, AP1S1, GALK2, NDUFA10, P4HTM, CHTF18, FKBP7, CFAP36, COQ10A, CKS1B, CTSL, MIS18BP1, KIF18B, AKR1B1, PACC1, HDAC6, GTPBP8, NUDT22, RNASEH2C, ST8SIA5, FANCA, NUCB2, HSD17B4, CRYZ, ACOT2, CD68, GUF1, RGN, SPAST, STRIP2, RTL5, HELLS, CSE1L, NIPSNAP1, FBXL8, DHX40, PDK4, PLIN3, SRD5A1, RAD50, PGM1, TP53I3, ZBTB38, DSTN, SMC4, WDR19, PHGDH, NSD2, DUSP19, CD84, RASGRP3, CCDC14, AK1, EFCAB11, POLE2, BCKDHB, GCC2, CIAO1, ANGPTL4, WSCD2, ALG9, TTC8, MRPL2, MAN1C1, LRR1, RHEX, AGPAT5, PRIM2, XPOT, KLHL7, KIF2C, MYL9, RPA3, FCGBP, PCCB, KIZ, KIF3C, MMP9, DZIP3, RAPGEF3, UNG, ARHGAP39, MRPL18, CGREF1, MPPE1, MTA3, MYO1E, FBXL2, ZFHX2, TCEAL8, JAM3, STAB1, MKS1, FAABTP, AGPAT2, SEC31B, MDH1, MGST3, MRPL10, ITGA6, MCCC1, TCAF1, ITGB5, GOLM2, BTBD10, MINPP1, TK1, TM7SF3, PSMD9, PCDHGC3, SNTB1, GSTP1, TMEM134, TMED3, ECT2, TUBB, MTR, NIPA1, ZFP1, CKS2, HJURP, VPS45, ZNF567, LNP1, RPGRIP1L, ABCC5, DAB2, LBH, FKBP9, TMEM106B, SBF2, SETMAR, MBNL2, PPBP, NUP35, CDH23, SLC35A1, LAMA3, TMEM62, MORN4, PLCB4, HAUS6, NOXA1, ATXN10, SAXO6, MRPL19, GDPD5, BLNK, ACBD6, MRPL39, SHMT2, TUBGCP5, LRSAM1, NDUFS2, OPLAH, NENF, CEP164, CYB5A, ALAD, LXN, STAP1, ALG8, TRPV2, SLC41A3, ACAD8, COL8A2, H2BC21, PRXL2B, DSC2, XPNPEP2, TUBA1C, FAM234A, DBT, ZDHHC1, NFU1, STN1, TSPOAP1, SFT2D2, FAM219A, CENPI, TMTC3, VAT1, ATOX1, GOLPH3L, NCAPG2, OCEL1, VMA21, PDHB, TCTN1, TBCEL, ZNF829, SIRT5, RFC3, CCNB3, PPP1R13L, LIX1L, NDUFA5, PLXDC1, ABCG2, SOX4, FILIP1L, CYB5R3, ATP6V0D2, PDK2, GSTK1, BICDL1, ESRP2, ACYP2, ELAC1, CEP55, SLF1, ACSF2, HMGN1, MTHFD1, KATNB1, RACGAP1, NAXE, HMGB2, VOPP1, KIF4A, ZC3H7B, MTUS1, GTSE1, NDUFA13, GCNT1, SPMAP2, GPX7, ZNF532, ORMDL2, SLC2A4RG, ITGB3, SLC43A3, HADHA, BBS5, KIAA1614, HINT2, POLD2, LANCL1, ATP8B1, WFS1, PTPRK, PTOV1, NLRX1, YBEY, SLC27A5, SYNGAP1, TUSC1, CXCL6, GNG2, TMEM205, TIMCC, RSPO1, ALDH7A1, DNAJC12, DCLRE1A, IL11RA, ZMYM3, DECR1, MBD4, FMO5, F2RL2, UHRF1, MRPL48, LRRC71, CHD5, PGM2L1, CCNA2, PIGQ, WASHC3, EEPD1, NDUFS5, ACP4, RECQL4, H1-3, ASAP2, TMEM25, CENPE, ARL3, PPDPF, VWA1, LRRN4CL, DIS3L, IDS, HDAC9, TP53I13, C1QC, S100A2, SLC45A3, CENPL, EPM2A, ERI3, DARS2, SUCLG1, LIG1, VSIG4, STAG3, CDK5, TMEM144, PPP1R3C, ADH5, MPND, DECR2, BLVRA, VPS28, MDH2, ETFA, SPATS2, HSDL2, ACAD9, DLD, MANSC1, FAM120C, TMLHE, CBLB, NASP, GPNMB, METTL5, LPIN3, ALG14, BUB1B, MOGAT1, SDHB, PRCP, WWP1, GMDS, CIT, CENPO, CKAP2, SVBP, QDPR, RAB3IL1, ZNF461, SMOX, MIGA1, CDC25B, SLX4IP, TTC9, MYO6, HS1BP3, TAMM41, DROSHA, THBS2, CTSO, RCN1, DLGAP5, ZBED5, TBCK, CYB5D2, SH3TC2, SNAPIN, SMARCA1, ALS2, ATP5IF1, PPP1R16A, ABHD15, P2RX7, GUSB, PSD3, ABCD3, ZNF652, TNFSF18, KPNA2, ECHDC1, ACSS2, ZNF10, PREPL, SHPK, LACTB2, MMD, RHOBTB3, MINK1, RND2, MKI67, GRSF1, ZNF367, IFT172, HIPK2, OCIAD2, HOXB3, RNASEH2A, GINS1, CDC23, BBS12, MVB12A, FAAP100, MCTS1, NCEH1, ECHDC2, MND1, MCM2, NUBPL, STXBP4, TREML1, ACADSB, PPP2R5D, ATP5PO, TCTN2, NEK3, MRPS23, SLC40A1, PLD2, EMC9, GALE, PCGF6, NSUN6, ADSS1, PLA2R1, IMMP2L, P4HA2, AURKA, GOT2, SKAP1, PIK3R2, ZNF689, BOLA3, SNCB, KIF20B, PCYOX1, LYPLAL1, KIF18A, TTLL4, LYPD3, CENPU, EID1, RUSC2, GSTA4, KDELR3, MYO1D, RPA1, VWA8, SPOCK2, PRXL2A, RBBP9, ESD, UBE2T, SGCA, AFG2B, ZNF484, MEA1, SPNS2, HTRA1, HCN2, VKORC1L1, RANGRF, DMD, SPC25, PSMG4, CIZ1, RAD18, GSTCD, POLQ, GALT, GTF2IRD1, COPZ2, VAMP3, TMEM9, SSR3, DNASE2, GORASP1, NDUFB6, POLA1, PAPPA, SPATS2L, FAIM, ARHGEF16, DTX4, NME4, VCAM1, ATG4C, TXNRD3, LMAN2L, RABGGTA, IL12RB2, ZNF33B, CALML4, PGD, SLC25A20, CRCP, ZNF770, LGALSL, MTMR1, MPHOSPH9, NANS, MCOLN1, NCKIPSD, ARSK, AFDN, PEDS1, CDCA4, SCN8A, AK8, LIMA1, SLC1A3, CHST14, GPC1, GLE1, XRCC1, MBNL3, DNAAF5, HACD4, SMYD4, ECI2, TMX3, DFFA, SPP1, SOD1, HHLA2, HYKK, HADHB, CNOT12, SMIM11, KNTC1, KIF20A, RRAS2, STARD6, ACAT1, NDRG3, CISD1, CDK1, PLCG1, HADH, LAMC1, RGS20, NBL1, DBP, ZNF25, TUBG1, USP14, MSRB2, DYNC2I1, DLG5, BACE1, GPR157, SCARB2, OSBPL1A, AIFM1, ABI3, GFRA2, ST3GAL5, SPIC, NDRG2, IRX5, GGACT, TMEM26, AFMID, GSTM1, CDC42BPA, SMC2, TUBGCP4, ANKRD29, PECR, TRIM2, CYP27A1, CNPY4, SCAMP5, CPT1B, UBQLN4, COXFA4L2, HLTF, COL5A1, APOE, RUFY2, TARBP1, MLYCD, CDC20, SPICE1, HMBS, GPR180, FRS3, TRAPPC1, GNS, DLAT, DBN1, SNX7, PGPEP1, MRAS, CHEK1, CALD1, AAAS, RNF130, ECH1, GEN1, TLCD3B, SPA17, UQCC2, NCDN, CCDC34, MAPKBP1, CPM, CBR1, MRPL51, TROAP, SYNGR1, NDST1, FZD5, ANK3, TMEM161A, HILPDA, PRKAR2B, SORD, ZNF311, PARP2, PLA2G12A, TTBK2, INVS, RORA, NIPSNAP2, FNTB, DNAH9, ARFIP2, SERGEF, CEP41, CREB3L3, DDR1, PSMB5, RAB42, CIB1, IFT46, RAB38, NEU3, MTHFSD, PARVB, IPO11, DOCK6, C17orf75, CCDC149, RINT1, ZBTB4, L2HGDH, CALCOCO1, SUV39H1, PPA2, UNC13B, RNF128, AGO1, TMPO, NPL, RAD54L, KIF11, COMMD10, ETAA1, ESCO2, MCRIP2, TMEM14A, SPTBN1, ACP1, MICAL3, MCM5, METTL17, B3GLCT, RASGRP1, PTTG1, SUMF2, DUT, NDUFA8, ZMYM4, ENPP1, IDH3B, TRIM47, TUT4, ARL6, ACHE, MEIS1, ETFDH, ALS2CL, CETN3, GGCX, PLD3, TC2N, FLAD1, MRPS14, PDE1B, ZMPSTE24, WNK2, PAK6, SPECC1L, N4BP2, TSPAN4, KIAA0319L, SLC2A8, MYCBPAP, IL36A, SPR, CDR2L, TSPAN12, C1QA, LAT, GOLGB1, FAM161A, RAD51, THBD, KIF15, CLDN4, TRAF5, SLC29A1, WNK4, MYH14, EBPL, COMMD4, SETD4, CARNS1, ACTR6, SORBS3, UAP1L1, LEPROT, PRIM1, GSR, NADK2, ACSS3, DICER1, ELF3, TMED4, FECH, TIPRL, SGO1, NEK1, STARD7, BBS2, COQ5, TMEM231, FAH, MMUT, BRCA2, MAGED2, PALB2, GARIN1A, ACADVL, RAB30, SLC31A1, RNF170, RFWD3, RSU1, ARHGAP19, TGFBR3, AMACR, METTL15, RARRES1, CCDC152, LIMS2, VGLL4, LIPA, SESN3, PF4, GET1, NDC1, DNAL1, FADS6, HMMR, TAF7, USP46, MCFD2, FKBP3, REPS2, TMEM106C, XRCC5, GDAP1, CDC25C, CDC25A, MEF2B, CD36, NPEPL1, CPPED1, WDHD1, HACD3, ACAD10, TBC1D16, PHF14, IDE, METTL8, TMCC3, HP, CCDC28A, DSN1, LAMB2, STK36, WDSUB1, ZNF362, ZNF568, CLSPN, FIGNL1, SLC33A2, MAN2C1, ASPM, VWA5A, CREG1, AURKB, PARK7, GTPBP10, EBF4, ZMAT3, TMT1A, RDM1, TUBB6, DUSP15, BCAT1, CTPS1, ECHS1, HCFC1R1, SLC22A23, LRRC28, EEF1A2, PBK, CEP97, AKT3, PPP1R21, ASPA, CDC42EP1, AUTS2, PON2, GDF1, HNMT, PLPP1, KLHDC1, CRTAP, SPTBN4, USHBP1, IDUA, GGH, DCTD, PBX4, ASPH, CD109, RRM2, C18orf54, TFAP4, STX12, KRT7, NLGN2, ZNHIT1, CAPN5, ARMC2, CTSK, MPO, BCL2L14, TGDS, RABAC1, SLC37A4, FABP5, RGS12, ASGR2, ZNF674, IL17B, ARHGAP11B, PIGY, PCP4L1, FUT8, MT1E, CHCHD10, ELMOD2, SLC25A30, GFM1, CLCN4, PDE9A, POLE, TONSL, VEGFB, RTN4IP1, PAICS, TRIP13, PRDX1, MRPL3, ABHD4, NT5DC3, ELOF1, PTK7, LPAR5, ACTR1B, ANKRD26, ARL6IP5, FAM162A, TREM2, LPCAT3, LYRM2, TUBB2B, IFT74, DTYMK, PLA2G15, NDUFV1, GPT, CCNG1, CIDEA, FCRL1, BIRC5, MRPL37, NYNRIN, HAUS4, LGALS3, NUDT14, TMTC1, EPHX3, WWTR1, SEC24D, NKAP, POC1A, ICE2, RNF214, CDCA3, TMEM109, NUP43, NR2F6, PPL, DBF4B, RFC4, ETHE1, FLYWCH1, KRT79, ERCC6L, POLR2G, HACL2, FPGT, CRYBB1, PCBD1, UNC119, CLDN3, CENPH, GPAM, TMEM215, PACS1, TTC39A, SCIN, CAMK1, TNFRSF21, SLC17A5, DCTPP1, DRC4, CHST10, SH3RF3, TARBP2, CYP20A1, EPS8L2, KLHL9, TICRR, PHYH, FMNL2, LHPP, INTS11, EHHADH, DDIAS, ECI1, DCXR, CENPF, ERI2, ZNF789, FAM171A2, FBXW4, RALGAPA1, SNTA1, HOXB4, DIP2A, STON2, LRRC40, MYEF2, PDE4DIP, ZNF358, RTN4, FAN1, TEX35, FOCAD, DDAH2, TJP3, FKTN, SRBD1, CLU, ACBD7, AAK1, GLP1R, TSPYL2, MAGEF1, ALDH6A1, PRDX3, ACADS, RASL10A, CCNE1, MARK1, ZNF420, H1-10, TSEN15, CARS2, TMEM147, OMA1, ADK, PTPN4, MCUR1, FDX1, ZNF248, SHCBP1, FABP4, ST14, CRYAB, APEH, NECAB3, SRGAP1, SGCB, PIR, NNT, NDUFC2, WRN, B4GALT2, IRS1, PRR12, PPM1K, PIGP, ZFYVE19, PLPP3, PYROXD2, PFN2, ZSCAN16, NDUFS1, LRRC20, CAVIN1, SPG21, NKG7, ATP5MC1, SHISA4, CDC14B, HPS3, AHI1, OXT, TANC1, SPATA20, NUDT13, AADAT, PIGK, APP, NACAD, THRA, ITGA2, HDDC3, PWP1, POLDIP2, PCCA, CBX2, TMEM45A, ACOT13, MIF, ADD3, DONSON, STMP1, KIF27, SMARCAD1, RALBP1, OGG1, GAS6, PHPT1, TUBAL3, STAR, NUF2, IVD, IFT22, PCLAF, C1QTNF1, THYN1, FUCA1, CDK2AP1, B4GALT6, CDCA8, BRCA1, PARD6G, B9D1, IMPDH2, PSMD5, FGFRL1, MBIP, AKAP6, FKBP14, SRM, BRIP1, TPD52, SFXN3, SAT2, TPK1, FUCA2, HSF2BP, GMNN, TUBG2, LPAR2, IFT57, PRC1, ANKRD50, ZGRF1, POGLUT3, UQCR11, CDC42BPB, FANCD2, NTN4, CCDC50, LIAS, TCTA, GTF2I, FH, FN3KRP, BLVRB, RUNX2, KPNA5, ASL, HIRIP3, TUBB4A, DOLPP1, GATM, KIF1B, LIN9, AGBL5, KLRF2, SLC38A6, LTA4H, DNAJB4, EDEM2, DHX57, PDE7B, CLDN12, GCDH, VMAC, CYP2R1, FOXO1, TACR2, STMN1, SYCE2, LRP3, SCMH1, CCNB1, PLEKHA6, SLC38A12, ALDOC, PKP4, COQ3, PEBP1, TMEM51, NHSL3, GPR34, UBXN11, MCM6, BSCL2, KIF22, CFAP53, DRC11, REXO2, MMS22L, ARFIP1, ARRDC3, HCRTR1, DGCR6L, UACA, TNPO1, PPIL3, ACP5, P2RX3, MOSPD1, LZTFL1, CMPK1, IFT140, IGF1, DENND1B, ULK2, MRPS21, CHPT1, XYLB, TRIM45, KIFAP3, MSH2, COX15, PTER, TENT5B, MYO1G, TSLIG3A, IER3IP1, CXorf38, RIMKLA, ATG4A, PIGS, PHC1, ETFRF1, NCAPG, ZNF512, IDH1, SMIM1, ZNF502, GSTO1, LDLRAP1, AGA, ATAD2, FCGRT, HEBP1, SLC50A1, POGLUT2, ALG10, PPP3CC, MRPL30, CCHCR1, ECHDC3, CCDC18, ZNF404, ZNF19, PLK4, ZNF527, FBXL6, PASK, ZC2HC1A, ACADM, LGMN, MAGEH1, CCDC88A, GMPS, MAPRE3, CKAP5, ZFP62, PLIN2, ODF2L, ACP6, PEAR1, ARHGAP24, HACL1, LYPD5, SRL, FAHD2A, RRM1, LINS1, GCLM, PPARA, DHFR, QPCTL, TMEM201, SPEM1, PTGR3, CH25H, ALDH5A1, C1QB, PKP3, LGALS1, SLC26A1, DNM1, NIPSNAP3A, EDN1, FOLR2, WDR54, ZNF32, PRKCA, PMM1, PCYOX1L, MCM4, SAAL1, MCM10, TDP1, LSM3, ZC3H6, TUFM, H1-0, BDH2, IQGAP3, RANBP6, GNB5, SLC67A1, TUBA1A, TMEM209, ZDHHC15, SESN1, DDHD2, FGD1

Column: supp_g3.113.009936_TableS5.xls-Up-regulated_gene_BIM-Ensemble_human_ID
Caption: Supporting Information
Genes (55): MX2, SLC25A37, FOXS1, OAS2, CCL8, PLAC8, IRF1, GBP5, UPP1, LCN2, SLC28A3, CSF1, STXBP1, SHROOM4, TCN1, ZBP1, ROR2, FAM111B, CXCL10, IFIT2, S100A8, FAM111A, ISG15, TIAM2, SLAMF8, CD274, P2RY6, UBA7, IL18, FAM3B, LAP3, DMBT1, BATF2, MX1, MTHFD2, SCARB2, S100A9, CD180, STEAP2, CFAP69, RNF19B, SEMA4D, C2, STAT1, WARS1, IL15RA, E2F2, NUPR1, CD38, RSAD2, RAB20, FSCN1, TREM1, STX11, P2RY1

Column: supp_g3.113.009936_TableS5.xls-Up-regulated_gene_BIM-Gene_ID
Caption: Supporting Information
Genes (61): P2RY1, UBA7, MTHFD2, MX2, SLC28A3, SEMA4D, GBP4, RAB20, CD38, STXBP1, OAS2, S100A8, RNF19B, DMBT1, IFIT2, CCL8, CSF1, STEAP2, ROR2, UPP1, FOXS1, FSCN1, ZBP1, SERINC2, IL18, IFITM3, CD274, SLAMF8, E2F2, S100A9, ISG15, BATF2, RSAD2, CXCL10, STX11, CFB, P2RY6, TREM1, APOBEC3A, PLAC8, LAP3, SERPINB4, TCN1, FAM111A, WARS1, CFAP69, IL15RA, C2, STAT1, TIAM2, IRF1, CD180, FAM3B, NUPR1, FAM111B, LCN2, SHROOM4, SLC25A37, GBP5, RAB3IP, SCARB2

Column: supp_g3.113.009936_TableS5.xls-Down-regulated_genes_BIM-Ensemble_human_ID
Caption: Supporting Information
Genes (44): GPR34, COL3A1, HRH4, TUBB6, FOS, AUTS2, THBS1, KLRF2, C1QA, UAP1L1, ALOX15, COL1A1, CLSTN1, CLEC14A, SRGAP3, SLC43A3, DNAH9, ACHE, AKNAD1, SIK1, FCER2, AMOTL1, UPB1, IRGM, ADAM28, ADAMDEC1, C1QB, ASPHD2, NOXA1, C1QC, CYB5D2, COL6A3, HPGD, AKT3, NECTIN1, CTTNBP2, CLEC7A, ANKH, COL5A3, FMNL2, JCHAIN, FOSB, COL1A2, TNIK

Column: supp_g3.113.009936_TableS5.xls-Down-regulated_genes_BIM-Gene_ID
Caption: Supporting Information
Genes (43): COL1A1, THBS1, C1QC, NOXA1, ASPHD2, COL1A2, FCER2, JCHAIN, ADAM28, CLEC7A, KLRF2, ANKH, NECTIN1, AKT3, FOS, CLSTN1, ALOX12, FMNL2, COL6A3, CYB5D2, C1QB, C1QA, TUBB6, SIK1, CTTNBP2, ADAMDEC1, UAP1L1, FOSB, AMOTL1, TNIK, ACHE, SLC43A3, HRH4, COL3A1, UPB1, AKNAD1, DNAH9, GPR34, AUTS2, RHEX, COL5A3, CLEC14A, SRGAP3
